Paper: PMC3597058
Source: Rummagene, which extracts columns of genes from supplementary tables. Genes are given as human symbols even where the study used another organism, and not in the table's order.

Column: jbr-25-03-155.nxml--Gene
Caption: (SNPs) in the development of cervical cancer, especially for C-511T (rs16944)[12],[14],[15]. As shown in **Table 1**  Published studies on immune response genes and risk of cervical cancerIL-1BT-31C (rs1143627)TNFAIL-12BIFNGIL-10CTLA-4
Genes (5): CTLA4 IFNG IL10 IL12B TNF
